Paper: PMC11441141
Source: Rummagene, which extracts columns of genes from supplementary tables. Genes are given as human symbols even where the study used another organism, and not in the table's order.

Column: 12864_2024_10804_MOESM1_ESM.docx-0-Gene
Genes (8): CD27 FCGR3A LCK GAPDH GZMB CCR7 RBPJ CD40LG
